Gene lists read by software from the paper's tables and supplementary files (Rummagene). Names were converted to human gene symbols, whatever the organism studied; row order is not kept.

Genes (7): GPER1, VIPR2, PTH1R, DCLK3, PTH2R, VIPR1, CALCR
Column: v1.xml-Table_1-GPCR

Paper: PMC4911013
